Gene lists read by software from the paper's tables and supplementary files (Rummagene). Names were converted to human gene symbols, whatever the organism studied; row order is not kept.

Genes (12): C7, SUPT20H, NUCLEOLIN, C12orf57, C4A, PLAC8, TBL1XR1, C5, C9, C3, C6, C2
Column: ao2c05892.nxml--carbon_nuclei; ao2c05892.nxml--methylprednisolone_acetate; ao2c05892.nxml--methyl_prednisolone_acetate
Caption: gradually decreases from prednisone to prednisolone to methylprednisolone. Figure 12 and Tables 2 and **3**  Local Correlation Time at Various Carbon Nuclei Sites of Prednisone, Prednisolone, Prednisolone Acetate, Methyl Prednisolone, and Methyl Prednisolone Acetatecarbon nucleiC20C3C5C1C2C4C17C11C21C9C14C13C10C12C7C16C6C8C15C19C18C22

Genes (11): C7, SUPT20H, C5, C2, C9, TBL1XR1, C3, C12orf57, C6, C4A, PLAC8
Column: ao2c05892.nxml--prednisone; ao2c05892.nxml--prednisolone_acetate

Genes (12): C2, C12orf57, C5, PLAC8, C9, SUPT20H, TBL1XR1, BBS9, C6, C3, C4A, C7
Column: ao2c05892.nxml--Unnamed_6

Paper: PMC9713872
